Paper: PMC4810081
Source: Rummagene, which extracts columns of genes from supplementary tables. Genes are given as human symbols even where the study used another organism, and not in the table's order.

Column: pharmaceutics-08-00005.nxml--Protein_Inhibited
Caption: over-expressing P388/dx cells, but not in the parental cell line P388, indicating P-gp inhibition (**Table 1**)  IC50 values for transporter and CYP inhibition by venetoclaxP-gpBCRPOATP1B1OATP1B3CYP1A2CYP2B6CYP2C19CYP2D6CYP3A4
Genes (8): CYP1A2, ABCG2, SLCO1B3, SLCO1B1, CYP2B6, CYP3A4, CYP2D6, CYP2C19
